Source: Rummagene, which extracts columns of genes from supplementary tables. Genes are given as human symbols even where the study used another organism, and not in the table's order.

Genes (18): ACTA2 SMAD4 PER2 SMAD3 CD274 RPS29 SMAD2 CLOCK CRY1 COL1A1 BMAL1 COL12A1 CRY2 PTPRC COL11A1 PER1 TGFB1 PDCD1LG2
Column: 41698_2025_1066_MOESM1_ESM.pdf-0-Genes

Paper: PMC12326006
